Gene lists read by software from the paper's tables and supplementary files (Rummagene). Names were converted to human gene symbols, whatever the organism studied; row order is not kept.

Genes (28): ADNP ANKRD11 ARID1A ARID1B ATRX BRWD3 CHD7 CHD8 CREBBP EHMT1 EP300 EZH2 H1-4 KAT6A KDM5C KMT2A KMT2D NIPBL PHF6 PQBP1 SETD1B SETD5 SMARCA2 SMARCA4 SMARCB1 SMC1A SOX11 SRCAP
Column: main.nxml-Table_1-Gene

Genes (24): ADNP BRWD3 CHD8 CREBBP EHMT1 EP300 EZH2 H1-4 KANSL1 KAT6A KDM5C KMT2A KMT2D NSD1 NSD2 PHF6 PQBP1 SETD1B SETD5 SMARCA2 SMARCA4 SMC1A SOX11 SRCAP
Column: main.nxml-Table_1-Phenotype_diagnosisa

Genes (7): ADNP ANKRD11 ARID1A ARID1B CHD7 CHD8 CREBBP
Column: mmc1.pdf-1-Gene; mmc2.pdf-9-Gene

Genes (5): KDM5C MT2A OCA2 PQBP1 SETD5
Column: mmc1.pdf-26-LP; mmc2.pdf-34-LP

Genes (13): ADNP CHD8 CREBBP EHMT1 EP300 EZH2 H1-4 KAT6A KDM5C KMT2A KMT2D PHF6 PQBP1
Column: mmc2.pdf-0-Unnamed_2

Genes (10): CREBBP EHMT1 PQBP1 SETD1B SETD5 SMARCA4 SMARCB1 SMC1A SOX11 SRCAP
Column: mmc2.pdf-1-Unnamed_0

Genes (10): EHMT1 NSD1 NSD2 PQBP1 SETD1B SETD5 SMARCA4 SMC1A SOX11 SRCAP
Column: mmc2.pdf-1-Unnamed_4

Genes (5): ARID1B BRWD3 KMT2A NIPBL SMARCA2
Column: mmc2.pdf-2-Unnamed_0

Paper: PMC11216013
